Gene lists read by software from the paper's tables and supplementary files (Rummagene). Names were converted to human gene symbols, whatever the organism studied; row order is not kept.

Genes (6): AKAP13 CXCL3 CXCR4 ERAP1 KMT2A TNFRSF19
Column: 12943_2017_639_MOESM6_ESM.docx-0-GeneSymbol
Caption: to 53 unique Entrez Gene IDs (a complete list was shown in Additional file **6**)  Table S5. List of target genes regulated by DC-SIGNR (DOCX 12 kb)

Paper: PMC5390362
